Source: Rummagene, which extracts columns of genes from supplementary tables. Genes are given as human symbols even where the study used another organism, and not in the table's order.

Genes (8): SYNJ1, SCARB2, MAPT, SNCA, ATXN3, STX1B, DNAJC13, GBA1
Column: pharmaceutics-15-00839.nxml--Gene

Paper: PMC10059018
